Paper: PMC10725874
Gene lists read by software from the paper's tables and supplementary files (Rummagene). Names were converted to human gene symbols, whatever the organism studied; row order is not kept.

Column: 41392_2023_1711_MOESM1_ESM.docx-0-Gene
Caption: the expression of such molecules (i.e., ligands, receptors and SMADs) in breast cancers (Fig. **1**)  Supplementary Information
Genes (35): CHMP2B, DENND2C, DENND2A, CHMP3, MYO5A, ACAP2, HSP90AA1, DENND1C, DENND10, FLCN, DENND2D, DNAJC13, DENND1A, IST1, MON1B, MON1A, DENND4C, FIG4, LYST, DENND4A, OCRL, DENND3, DENND1B, DENND4B, WASHC3, LEPROT, ANKFY1, MYO5B, EEA1, GAPVD1, BECN1, APPL1, ALS2, CHMP1B, WASHC2C

Column: 41392_2023_1711_MOESM1_ESM.docx-1-Gene
Caption: the expression of such molecules (i.e., ligands, receptors and SMADs) in breast cancers (Fig. **1**)  Supplementary Information
Genes (40): RAB5B, RAB14, PDCD6IP, RAB2B, PIK3C3, RAB11A, RAB10, SBF1, RAB27A, RAB9A, RAB5C, RAB7A, PIK3CB, RAB5A, PLEKHM1, RIN2, RAB12, RUSC1, RAB6C, RAB21, RALA, RAB33A, RABEP1, RAB28, RAB6B, PRKN, PIK3R4, RAB6A, RAB2A, RILP, RAB9B, RABGEF1, RAB35, RAB11B, RAB27B, RAB33B, PIKFYVE, RUSC2, RIN1, RALB

Column: 41392_2023_1711_MOESM1_ESM.docx-3-Gene
Caption: the expression of such molecules (i.e., ligands, receptors and SMADs) in breast cancers (Fig. **1**)  Supplementary Information
Genes (11): VPS8, VAMP2, VPS35, UVRAG, TSG101, VAMP3, VPS26B, VPS29, TGFBRAP1, VPS26A, VTA1

Column: 41392_2023_1711_MOESM1_ESM.docx-4-Gene; 41392_2023_1711_MOESM1_ESM.docx-8-Gene; 41392_2023_1711_MOESM1_ESM.docx-12-Gene; 41392_2023_1711_MOESM1_ESM.docx-17-Gene
Caption: the expression of such molecules (i.e., ligands, receptors and SMADs) in breast cancers (Fig. **1**)  Supplementary Information
Genes (38): DENND2D, HSP90AA1, DENND3, GAPVD1, IST1, OCRL, APPL1, ACAP2, CHMP3, DENND4C, ANKFY1, ALS2, WASHC3, FLCN, DENND10, EVI5, MYO5B, CHMP2B, LEPROT, MON1B, FIG4, WASHC2C, DENND4B, PRKN, DENND4A, EVI5L, DENND2C, MYO5A, MON1A, CHMP1B, EEA1, LYST, DENND1A, DENND1C, DENND1B, DNAJC13, BECN1, DENND2A

Column: 41392_2023_1711_MOESM1_ESM.docx-5-Gene; 41392_2023_1711_MOESM1_ESM.docx-9-Gene; 41392_2023_1711_MOESM1_ESM.docx-13-Gene; 41392_2023_1711_MOESM1_ESM.docx-18-Gene; 41392_2023_1711_MOESM1_ESM.docx-22-Gene
Caption: the expression of such molecules (i.e., ligands, receptors and SMADs) in breast cancers (Fig. **1**)  Supplementary Information
Genes (41): RAB6B, RAB2A, RAB12, PIK3CB, RUSC1, SBF1, RUSC2, RAB14, RALB, PLEKHM1, RAB7A, RIN1, RAB35, RAB6C, SBF2, RAB11B, RAB6A, SDCBP, PIK3R4, RAB9B, RAB27B, RAB28, PIK3C3, RAB33B, RAB5B, RABGEF1, RAB5A, PDCD6IP, RAB21, RAB27A, RAB2B, RIN2, RAB5C, RAB10, RALA, RILP, RAB11A, RAB9A, RAB33A, RABEP1, PIKFYVE

Column: 41392_2023_1711_MOESM1_ESM.docx-6-Gene; 41392_2023_1711_MOESM1_ESM.docx-10-Gene; 41392_2023_1711_MOESM1_ESM.docx-14-Gene; 41392_2023_1711_MOESM1_ESM.docx-19-Gene; 41392_2023_1711_MOESM1_ESM.docx-23-Gene
Caption: the expression of such molecules (i.e., ligands, receptors and SMADs) in breast cancers (Fig. **1**)  Supplementary Information
Genes (38): SNX3, TGFBRAP1, STAM, TBC1D24, TBC1D10B, TBC1D7, STXBP5, TBC1D16, SYTL4, TBC1D13, STXBP1, SGSM3, TBC1D20, USP6, STX1A, TBC1D17, TBC1D5, TBC1D3B, STX12, SNX5, TBC1D3C, SNX6, TSG101, TBC1D2, TBC1D10C, SYT7, TBC1D3, TBC1D23, STX7, TBC1D10A, SNX2, TBC1D15, TBC1D25, TBC1D4, SNX1, STIP1, TBC1D1, STX2

Column: 41392_2023_1711_MOESM1_ESM.docx-7-Gene; 41392_2023_1711_MOESM1_ESM.docx-11-Gene; 41392_2023_1711_MOESM1_ESM.docx-15-Gene; 41392_2023_1711_MOESM1_ESM.docx-20-Gene; 41392_2023_1711_MOESM1_ESM.docx-24-Gene
Caption: the expression of such molecules (i.e., ligands, receptors and SMADs) in breast cancers (Fig. **1**)  Supplementary Information
Genes (10): VAMP3, VTA1, UVRAG, VPS26A, USP6NL, VPS35, VAMP2, VPS29, VPS8, VPS26B

Column: 41392_2023_1711_MOESM1_ESM.docx-16-Gene
Caption: the expression of such molecules (i.e., ligands, receptors and SMADs) in breast cancers (Fig. **1**)  Supplementary Information
Genes (15): DENND4B, LYST, TBC1D25, PIK3CB, PIKFYVE, MLPH, STXBP5, MYO5B, MYO5A, DNAJC13, EEA1, SBF2, EXPH5, DENND1A, TBC1D4

Column: 41392_2023_1711_MOESM1_ESM.docx-21-Gene
Caption: the expression of such molecules (i.e., ligands, receptors and SMADs) in breast cancers (Fig. **1**)  Supplementary Information
Genes (6): DENND4A, GAPVD1, DENND1C, WASHC3, LYST, EVI5L

Column: 41392_2023_1711_MOESM1_ESM.docx-21-Reduced_DMFS
Caption: the expression of such molecules (i.e., ligands, receptors and SMADs) in breast cancers (Fig. **1**)  Supplementary Information
Genes (6): FLCN, DENND3, DENND1B, LEPROT, BECN1, EVI5

Column: 41392_2023_1711_MOESM1_ESM.docx-21-Analyzed
Caption: the expression of such molecules (i.e., ligands, receptors and SMADs) in breast cancers (Fig. **1**)  Supplementary Information
Genes (5): EEA1, FIG4, APPL1, DENND1A, DENND2D

Column: 41392_2023_1711_MOESM1_ESM.docx-21-p-value
Caption: the expression of such molecules (i.e., ligands, receptors and SMADs) in breast cancers (Fig. **1**)  Supplementary Information
Genes (9): MYO5A, OCRL, PRKN, MYO5B, DENND2C, DENND10, CHMP3, DNAJC13, ANKFY1

Column: 41392_2023_1711_MOESM1_ESM.docx-21-p-value_1
Caption: the expression of such molecules (i.e., ligands, receptors and SMADs) in breast cancers (Fig. **1**)  Supplementary Information
Genes (7): DENND2A, MON1B, CHMP2B, DENND4C, ALS2, IST1, WASHC2C

Column: 41392_2023_1711_MOESM1_ESM.docx-32-Gene
Caption: the expression of such molecules (i.e., ligands, receptors and SMADs) in breast cancers (Fig. **1**)  Supplementary Information
Genes (24): LCE3D, LBH, ADAM19, PDE4DIP, DAB2, SAMSN1, SERPINB3, FN1, ORM1, FAP, KANK4, MMP9, POSTN, SCG5, SULF1, ITGB3, KCNMB4, SERPINB4, HSD17B2, GPR68, KCNJ15, SERPINE1, IL7R, SPINK6
